Paper: PMC5924963
Gene lists read by software from the paper's tables and supplementary files (Rummagene). Names were converted to human gene symbols, whatever the organism studied; row order is not kept.

Column: fendo-09-00161.nxml--Protein
Caption: at −80°C until time of assay. Plasma cytokine levels were determined using a monkey **2**  Third trimester inflammatory markersp-ValueCCL2CCL5CCL11CXCL11CCL4CCL22CXCL10GIFVPFSFCSF-3CCL3CXCL8CXCL9FGF-2CSF-2IL-10
Genes (16): IL6 IL5 VEGFA MIF CCL5 IL17A CCL2 IL4 CXCL10 HGF CXCL11 CXCL9 IL15 IL10 EGF IL2

Column: fendo-09-00161.nxml--Alternate_name
Genes (13): CCL22 CCL4 CXCL10 CCL2 CXCL11 CXCL8 CXCL9 CCL5 FGF2 IL10 CCL3 VEGFA CCL11
